Gene lists read by software from the paper's tables and supplementary files (Rummagene). Names were converted to human gene symbols, whatever the organism studied; row order is not kept.

Genes (5): OAZ3, OAZ1, AZIN1, OAZ2, AZIN2
Column: supp_gkv713_nar-01443-h-2015-File009.xls-big_report_2015_05_15-bin; gkv713.nxml--Gene
Caption: SUPPLEMENTARY DATA

Paper: PMC4551939
